Source: Rummagene, which extracts columns of genes from supplementary tables. Genes are given as human symbols even where the study used another organism, and not in the table's order.

Genes (1926): BBOX1, TCF4, ADAMTS9, SYN1, ALX3, APCDD1, RSPO2, DSCAML1, NCKAP5, HSPB6, CSPG4, FAM107A, FZD9, PDGFC, IL11RA, NDRG4, LURAP1L, BMP2, GINS3, KERA, KIF11, FN3K, PTPRK, MVB12B, ZNF469, SERTAD4, SSTR1, CNTN4, FBN1, SPHKAP, TGFB3, CLU, KIF4A, YEATS4, DSG1, PCDHB5, EMCN, CACNB4, MTFP1, LYAR, LEF1, H2AZ1, PTGFR, SLC7A11, LMCD1, ZNF880, FKBP5, TUBGCP3, NUP54, DEPDC1B, SLC22A17, FAM13C, S100A2, MYEOV, SAMSN1, SGO2, CCDC15, FRZB, SYNPO2, MAB21L2, CEP55, LIPK, SLITRK5, ZNF583, SERP2, CENPF, IGFL2, MTBP, POLD3, ARSJ, ATP2A3, C1orf216, QNG1, GHR, DSG3, SPRR2E, DDR2, NQO1, NEU4, PTPN13, ABCA12, EMID1, HASPIN, MAPK12, UNG, ZEB2, PDS5B, SNPH, SPRR1A, CACHD1, ALOXE3, CENPK, PROK2, NLGN1, METTL21A, LIN54, SLC36A4, SOX10, ARHGAP19, SLF1, SYT6, TUBB2B, PALM3, MIS12, NECAB1, RHCG, CDKN2C, PHGDH, ELOVL7, KIAA1549, ABI3BP, THAP11, ROBO2, SHISA6, PTGER4, SCIN, SGCA, BRCA2, ZSCAN5A, CNTN1, PODNL1, PCSK9, KITLG, CEP152, BORA, CABP1, RPA2, LIX1L, CCNA1, C1S, LRRN3, AGR2, FMOD, SSTR5, SYT1, NLGN3, H2AZ2, ARHGAP4, SAP30, GEMIN2, ALCAM, FAM171A2, SATB1, ARHGEF28, DDX46, WDHD1, PIEZO2, RAD51C, FAM133A, WDR17, KIF12, SEMA3D, ZNF667, ATAD5, LPAR3, SLC25A40, LRRC4C, SCG2, HNRNPD, LRRCC1, MSH2, AOX1, PCDH20, ITM2A, SCN4B, RUNX3, NDP, CPNE5, PCLAF, GAL3ST3, MELK, B4GALNT4, FOXP2, TMSB15A, ULBP3, ETV1, ITPRIPL1, ADD2, NEK2, HAUS7, SLC24A5, TMEM132C, B3GNT7, SIAH3, SERPINE2, ISL1, PLEKHA4, LOXL4, AK1, ABCG4, MDGA2, MIA, DUSP9, CENPH, WFDC1, TICRR, CRIP2, BCL2L12, FSD1, PDE3B, PLCB4, SLC46A3, SEMA6B, WEE1, CDH15, BCAT1, SULF1, DLX6, TMC7, TNFRSF18, GPR156, ID1, COL1A1, GNG7, ACAN, ANP32E, SAMD5, TCEAL5, SALL4, PALD1, NRCAM, HDX, RADX, NRG1, ENO2, CLSPN, FST, NQO2, COL2A1, TEX9, ELOVL4, FEN1, RADIL, C5orf34, PAX1, MGAT4C, DAAM2, ZNF454, LRRN2, PTGS2, PTGER2, C19orf38, HTR1F, RNF207, TMEM38A, MECOM, GPRASP1, SKA3, CRIP1, FNDC5, KCNJ4, AGTR1, PRMT6, RNF24, GDF6, LRRIQ1, ROBO1, CCNE2, DOCK11, DUT, ADAMTS5, EFEMP2, MUC22, RNF150, GRID2, SOX8, SLC29A4, OGN, GABRB2, UCN2, STMN2, CLUL1, ANG, WIF1, RNASEH2A, PTTG1, GPC2, NFATC1, SOBP, SLPI, TRIL, ERC2, ZWILCH, NPHP1, MCUB, NCCRP1, CLIC6, PCP4, LOC728392, PLPP7, SUGCT, PNPLA4, OCA2, MMP16, LMNB1, RPL39L, KIT, ANGPTL1, CACNG7, NYAP1, ASGR1, KCNQ2, MYORG, DACT3, C6, VRK1, HAPLN4, CTNND2, MIS18BP1, PCDH11X, UCMA, CDC20, ACOT2, TMEM45B, BARD1, TRIM46, LRRC2, MPPED2, CD44, TMCC2, ALOX12B, CAND2, NT5E, ERCC6L, CADPS2, IRAK3, KIAA0408, CCDC138, TNRC6C, PCNX2, BICC1, LAMA2, HNRNPH3, FAM43B, IRS1, ATP8B2, TNNI2, SSTR2, MEGF10, TIGIT, PTGIS, COQ2, POLA1, PARM1, KLRG2, STAC2, PCSK2, CYFIP2, CTNNAL1, NR2C2AP, SHC2, PBX4, SYN2, SCN2B, S100A8, STARD9, RBMX, ZDHHC15, ANO1, KIF15, CHTF18, RUNX2, DPYD, TENM1, MGAM2, PRRT1, MPP3, GRIA4, PCDHB15, C12orf75, KIF18A, AGMO, VAV3, TMEM100, SKA1, PRC1, IGFL1, ABCC9, MPPED1, PHKA1, PRKAR1B, SCN1B, CENPX, AGPAT5, NPW, STEAP4, LOXL3, CACYBP, EYA2, TRPM3, NASP, ERVMER34-1, EDIL3, TNNI1, PSMC3IP, PTPRD, FAM131B, RHNO1, DAZL, ZNF135, DOK1, DPYSL4, MCM7, LY6D, EDN3, AZGP1, MAF, RMI1, TTYH2, ADRB2, KRTCAP3, SIVA1, CACNB2, MAST1, EXOSC9, ITGA11, PTPN2, CEP57, CTSF, UNC5D, PCSK1, ZNF511, EPYC, GPSM1, ANKRD13B, ZDHHC2, TMPRSS11B, GMPS, MAGOHB, BTC, BLM, KIF22, RNF122, NEIL3, PPT1, ADAMTS14, OTUB2, PSD2, EFNA2, EXOSC2, ECEL1, PRPF38A, HS6ST2, CCNB2, GRM7, P4HA3, HOXA7, CHRD, HACD1, PLA2G2A, EPCAM, SULT4A1, PCBP3, OR51E2, TEAD4, ELMO1, LRRN4CL, PWWP3B, TIPIN, MEIS1, JAM2, SLITRK3, LUZP2, CAPS2, CRYM, GRIK2, STEAP2, C14orf39, SPOCK3, UGT3A2, NUDT1, PANX2, DNMT3B, GPR135, NPY2R, HYCC1, TMPRSS11E, KNL1, KCNN1, DCX, PKDCC, DOC2B, STAMBPL1, MFAP4, GPR85, PCNA, ALDH8A1, DNAJC12, LRRK2, PSRC1, LDLRAD3, AQP4, DPYSL2, NEK10, PAMR1, KCNK2, FABP5, PRKAR2B, MAPT, MEX3B, PDE7B, MADCAM1, EML6, RASL11B, GUSB, NCAPH, CDCA8, DKC1, CRTAC1, TOR4A, SIX4, PLK4, KIFC1, ADAMTS19, ZNF367, DNA2, RAB27A, SLC2A3, LPAR4, PLXDC1, ITGA10, PRKD1, PRPH, COL21A1, MRAP2, HTRA3, CENPW, SLC16A14, S100B, BRIP1, FAT4, MAST3, EHF, TRA2B, TMEM38B, KCNH5, ADAM23, ODAM, SACK1D, CCDC110, PON1, AARD, CNKSR2, PODXL2, HIP1, MIS18A, ISLR2, OPLAH, ATP8A1, GAREM2, KBTBD11, SHOX2, PDGFD, ADAMTS7, HHIP, KDR, TOX3, KCNA6, ESPL1, C1QTNF7, MCM10, GAL3ST4, ERG, PELI2, TOGARAM1, MISP, ZCCHC18, RCN3, ARC, FAXC, PAK3, TIMM10, DLGAP5, PGM5, PENK, MMP11, PSMG3, CPM, TMEM238, NRK, LRP1B, FZD10, ZBED2, S1PR1, PLOD2, RACGAP1, ESPNL, NUDT6, DIRAS1, UGT1A10, MFAP2, HAPLN3, ZNF311, CDH7, ARMH4, NFYB, MICB, NAP1L3, TNFRSF11B, BGN, WWP2, ELN, GABRB1, PAGR1, COL26A1, NRIP3, ABHD10, C1QL4, TAF5, PGBD1, PKIA, TTK, CD83, CLEC3A, CHAF1B, MMP13, GNG11, FGFBP2, LZTS1, PITX2, LRRC20, UGT1A4, KCNS3, LTBP4, SOSTDC1, GPSM2, DZIP1, HYLS1, DUSP2, COL9A2, SAA1, MRC2, GMNN, PHF5A, ITIH6, ORC6, FAM241A, PPP1R9A, FGFR1, MS4A15, SCML4, ESCO2, STIL, NHS, RNF148, GEM, ITGA2, SERPINF1, SLAIN1, CD163, ANOS1, CDK14, RNF175, RBBP4, NOS1, SRCIN1, CDT1, VIM, SPAG5, RAB30, COL11A2, DEK, SORBS1, FBXL13, CFAP263, S100A1, VPS37D, FANCE, SAPCD2, PIMREG, CENPA, GAS2L3, CLEC18A, MYEF2, OSBP2, C11orf21, CLDN1, ADGRB3, PKN1, HEPH, MAP2, GLRB, ANGPTL6, KRT6C, DISP1, AQP5, RCAN2, RNASE4, PLEK2, MACROD2, SYNPO2L, RAB3B, RAB9B, RGS7BP, CYP39A1, SKA2, HMGB1, ABLIM1, EID3, LOXL1, IRAK2, CYP27C1, BEX1, ACAT2, TNC, CEP78, CHAF1A, LRP6, SCARF2, CSRP1, LGI3, TSPAN8, MAB21L1, THSD7B, ITGA8, TCEAL2, HCN2, MYBPH, SH3GL3, RFC3, ANGPTL4, ZBTB8A, SPRR2G, MCM2, MCM6, MRGPRF, CTCFL, FGF9, NUP62CL, HDAC9, SLC35F3, FAP, MCM3, PCDH10, KIF2C, DCC, RNF144A, CERS1, LDB2, ARL4A, TPX2, GABRE, S100A6, DOK5, PAXIP1, C16orf95, FAM163A, C7, CDH8, CNMD, BRCA1, C1QTNF1, MYH1, KIF18B, FBL, WFDC12, PREX1, COL8A1, GRIA3, DBH, BRIX1, CHRNA4, TCEAL7, SMC3, E2F8, LCN1, CDCA3, UGT1A5, ZNF711, NPDC1, PLA2G4A, TENM4, FIBIN, SDK2, LDHD, B3GAT1, CIT, CD8B2, TSPAN11, TXNDC16, CEP128, FXYD1, GEN1, HGF, GP1BB, CNR1, TYMS, SH3TC1, RBBP7, ASS1, TNMD, ZNF502, EID2B, GPC6, DDX11, TRAIP, COL27A1, NUCKS1, MTFR2, CACNA1G, SCX, POU3F3, SLC16A10, ZNF713, COL9A1, LRAT, CHCHD6, PAPSS2, LRRC15, DDB2, VOPP1, KCTD12, GPR63, RCOR2, EDNRA, LBR, SOX6, IGFBP4, SERPINI1, NUPR1, SLC38A5, EDNRB, TAMALIN, RRM1, SFTA2, DYRK3, ITGA4, GPR27, SMIM10L2A, PAK1IP1, DDX39A, FRRS1L, WFIKKN2, PDZD2, STMN1, EIF5A2, LSM5, KLHL13, APBB1IP, SALL2, OLFM3, SSTR4, RYR3, ADCY2, PHF19, RFTN1, APPL2, ISM1, ZNF365, TACR1, CDC25B, WDR76, FNDC4, GPNMB, CCDC170, RHBDL3, GRIA2, MEST, SYT10, AHNAK2, SNRPD1, ASTE1, CFH, USP1, TMEM201, SCGB3A1, CCDC34, FAM163B, SNED1, DPEP1, SMOC2, PCOLCE, FIGNL1, EEF1A2, ASB9, TNNC1, GXYLT2, GRIN2C, SLC9A9, HLA-DOA, RBFOX3, IGSF10, MYBL2, MYOZ3, CAMK2B, MOXD1, MREG, BLOC1S6, ANO5, ZNF648, ADGRL1, APELA, RIMS3, TFCP2L1, IGLON5, CDCA2, MAP1LC3C, NIPSNAP3B, MYT1, FAR2, ADGRL3, ATP1B2, LRRC17, NEMP1, NEGR1, CKAP2L, HTR2A, UGT8, FHOD3, CRYBG1, GSC, MAP10, PARP2, HTR7, PEG10, REXO5, TMEM200A, HJURP, TIPE1, DCAF12L2, SFMBT2, GNA11, AMIGO1, HAT1, HCN1, IDUA, VASH2, ADGRA3, RNF138, CDC6, CENPU, DOK6, RNF157, ALX4, ARL6IP6, SARDH, NFIA, SLC38A4, DIS3L, JAM3, SLC24A4, OSBPL6, CDC7, NEURL1B, CNGB1, PLPPR1, VIPR2, ADAMTS16, EPHA7, SLC47A1, POGLUT2, GABRA2, BMP6, MAOA, GPX8, USP13, TMEM106C, PI15, GRIK4, GLT8D2, WNT5B, GSTM1, ZFPM2, EPB41L2, POLQ, ATP23, TMEM35A, CRLF1, FAIM2, TK1, FMNL2, FOXA3, FRY, MSI1, ABCC6, GJA1, PIF1, CDH18, KCNS1, PRIM1, MMP2, COL13A1, MATN3, AGR3, NUSAP1, BCL2, ZFP3, CCNB1, FGF10, CPE, TMEM37, CDCA7L, LINGO2, CHI3L1, LRRC8B, KCNN3, MAGOH, FAM169A, CYP7B1, HAUS8, FZD1, SAMHD1, RAD51, SACK1C, NSD2, TMEM204, ZNF280B, ZSWIM5, TRIM59, LRRC58, MMP10, C2CD4C, ADAMTS1, TRPC6, COL24A1, FANCD2, RRM2, COMP, SMC5, UTP20, EXO1, DMRTA1, TBX15, MEGF6, ABTB3, DTNA, ARHGAP11A, GREM2, EPHB1, CKLF, KIF23, SLC44A4, AEBP1, SLITRK1, KCNAB3, KCNH2, HMCN1, NUDT10, PM20D2, ZNF664-RFLNA, OIP5, MYL1, CYP26A1, PURG, HPS4, KIF1A, NR3C2, FGL2, RGS2, TLE6, APBA2, NPNT, LHX9, NBEA, DZIP1L, LTBP1, DUSP7, CENPM, KRT1, ANKRD44, DSN1, SUSD5, LYPD2, YBX2, RFC2, CPEB1, LIG1, RMI2, ZGLP1, ACTC1, FABP7, SLITRK4, PTGER3, ITGA9, TIFA, TIMP2, PPFIA4, NUP37, DSCC1, COL19A1, DDIT4L, MPV17L, TBX2, RSPO3, PID1, LGALS7, LY6H, ANP32B, FOXO6, CSMD3, AFF2, SF3A3, SPINK5, AREG, CENPV, VEGFC, IL27RA, IL20RB, POLE2, SLC68A1, KIRREL2, CILP2, LIN9, CPT1C, LPAR1, ATP1A2, DDIAS, DEPDC1, TMTC1, PHYHIPL, PDE1C, UGT1A6, C11orf87, RFTN2, RAD51AP1, HOXA10, IFI44, IL17D, PCOLCE2, CCDC71L, UGT1A9, TH, PLPPR3, TTF2, B3GALT1, NCAM1, DNAJA4, CCDC85A, TROAP, GLI3, TNFSF4, HR, NCMAP, HDHD5, EFNA3, E2F7, ZBED8, PLCB1, EREG, UGT1A1, EYA4, SGCD, TYRP1, NAV3, SELENOP, KIF21A, CTNNA3, CIP2A, MTHFD1, SENP1, SULT2B1, AHR, ZNF582, CAMK4, SMO, SPRY1, DSEL, TRIM61, KIF14, CD200, MLH1, CLDN19, DLG2, KNTC1, MAP3K5, PRICKLE1, CA9, LRP3, PRRT3, EEF1AKMT2, GPR146, WDR4, SPRR3, MASP1, CYP3A5, HAPLN1, TCFL5, CHRDL2, PGAP4, FIRRM, MKI67, GDF5, MND1, ARNT2, CDCA7, LY6G6C, TMEM130, ST6GAL1, SHCBP1, CASP8AP2, SAXO6, RAD54L, FGFR4, AIF1, THOC6, MED30, FRMD6, PNMA8A, GPR153, IQSEC3, PSIP1, NOTUM, DIRAS2, CDK4, DBF4, WLS, POSTN, GFRA2, NKD1, ADAMTS3, TSPAN2, RAPGEFL1, GPR88, CACNA1A, HOXA11, DTWD2, UGT1A3, SMC2, SSPN, AXIN2, HOXA6, PRRG3, LOX, AQP9, VEGFD, TLCD4, AZU1, BDKRB1, ITGBL1, LHX8, HNRNPC, ADH4, SCLT1, KLF2, NKD2, COL8A2, CYS1, ZGRF1, SHC4, SLBP, ACOT1, GDPD1, DIPK1C, RAB39B, SSX2IP, SPC24, VWCE, METTL1, CCP110, CPAP, DTL, NCAPG2, ALMS1, ST6GAL2, NKAIN3, G2E3, GABRG3, PBK, CDH13, ZNF677, MTCL3, PKIB, CDC25A, PRUNE2, NUP107, CTSK, LRRC8C, SCARA5, CD34, ITGB3BP, GPR50, CABCOCO1, HPGD, TMEM132B, FBLN5, SEC14L6, ELAVL2, POC1A, MRPL11, ATRNL1, RFC4, PNMA3, NUDT11, ASPRV1, STARD8, MNS1, MYBL1, EXOSC8, LAMA3, GDF1, FGF7, KCNJ8, LMNB2, SRL, ZNF605, MUC21, CCNA2, FEZ1, HAUS1, RTN4IP1, LRMDA, FAM111B, TFEB, MMP17, RGPD3, MAD2L1, PRPS2, DCLRE1B, NUP160, ANKRD53, MBOAT1, TMEM97, PMP22, MRTO4, TLR2, ASPN, RBL1, GALNT13, KCNAB1, MCM5, BUB1B, DIPK2A, GNA14, CACNA2D1, F12, FXYD6, AURKB, NPFFR2, C1QTNF8, HOXC5, TNFSF12, SLC43A1, BMP3, PRTFDC1, CPED1, VWC2, SYT4, FGFRL1, RERG, GPR161, PLAAT2, NXT1, DOCK10, PDSS1, ZNF732, TMEM86A, WASF3, TMEM240, RPS6KA6, CENPL, SGCE, GREP1, POF1B, HS3ST3A1, HLF, HPSE2, NUP62, FAM180A, S100A12, SBK1, CAT, ZC3HAV1L, C1QL1, TOX, PABPC4L, SNRNP40, TBC1D4, CHADL, TLE2, SPRR2D, CD7, CSRP2, IFI44L, CCNF, TACC3, PMEPA1, SACK1A, TEX30, TSHZ2, SPDL1, MATN1, RAD54B, PLEKHO1, M1AP, GINS1, PDGFRA, KRT10, SLC2A12, SERPINB3, NTN3, LRP8, NR2F1, UBE2C, STAC, CTDSPL2, GBP5, CALCRL, STEAP1, ZFHX4, KLHL15, FAM162B, TGFBR2, GPR3, RFC5, NUF2, REDIC1, DNAJC18, SASS6, KNDC1, SYT9, CYB5R5, SPTBN4, PAX3, SAC3D1, BMP5, CCDC88A, PARVG, CLIP3, PLAC9, DNAJC9, OLFML2B, SLC38A3, ZNF229, KIF20A, OXCT1, DNMT1, HELLS, TMEM47, NIBAN1, EZH2, INPP4B, RASGRF2, TRABD2B, DYNC2I2, HS3ST3B1, BMPR1B, CHAD, KLHL4, IRX3, GLI2, NCAM2, EMILIN3, MKX, MITF, TOE1, HS3ST1, JAKMIP2, CENPS, BST1, OGFRL1, IGDCC4, HDAC4, DCK, BUD13, NCAPD2, AADACL2, SERPINA3, CDK1, PLCH1, TSPOAP1, TIPE3, PCDH9, TFAM, CHST6, HMGCLL1, SFXN1, TOPBP1, TOP2A, TSPAN13, SYNPO, DCAF12L1, PRDM16, HOXA9, CAMKK1, PARPBP, PDE10A, EPHA5, SCUBE2, FANCI, ECRG4, PSEN2, SYT13, TWIST1, ASIC1, P2RX2, TSPO, PCYT1B, DIRAS3, LIPN, ASF1B, IQUB, MYRIP, RETREG1, COL25A1, FXYD6-FXYD2, NFIX, TAF1A, RNF133, PLN, NPR2, EMB, EVA1C, SMC4, TENM2, RASSF5, NEXN, C1QTNF3, UGT2B7, EMX2, SEMA3E, MATN4, IGFBP6, C3orf18, SUV39H2, LRRC4B, CDSN, AR, NOM1, IL16, INCENP, PRR7, WNK4, DACT1, OLFML1, RGS11, IVL, CTLA4, SOX18, RYR2, SOX5, CGAS, CHPT1, ENPP2, GTSE1, PHACTR1, CHEK1, ABCA8, FNDC1, HMGB2, IL20RA, TMPRSS11A, PRRX1, GINS2, LSM6, PFAS, RPP30, CYP2U1, TRIP13, ACVRL1, MCOLN2, CYYR1, SMIM3, TMPO, LGR5, AURKA, KIF20B, DCHS1, LTBP2, PTN, ANO3, CHSY3, FSCN1, VSIR, PHETA2, PVRIG, CIBAR1, RND2, PDE4B, SMAD9, COL9A3, CITED1, LRRC75B, BUB1, LMTK1, C18orf54, PIANP, ANKRD29, MIX23, SCPEP1, EFCAB13, PSMG1, PLBD1, C8orf88, CHCHD4, CDO1, COL23A1, SPRR1B, SERPINB12, GRAMD2B, BIRC3, CENPN, TCF19, PHEX, HOXB8, HNF4G, DYNC1I1, AMPH, NRG3, FANCG, STK33, SHISAL1, ENTREP1, SLC6A15, RPA3, ZNF385B, CLGN, FANCB, HNRNPDL, CRISP3, JPH4, MPHOSPH9, ALYREF, FKBP11, UBL4B, SFRP5, COL10A1, CAMK1D, EBP, ENPP4, MCM4, HPSE, RCC1, STK32B, ASPM, NKX3-2, SLC6A14, RFX8, RSPO1, GGT6, IGF1, LIX1, MCF2L, RGS9, CENPO, CDKL2, BAG2, NINJ1, FLVCR1, ECT2, NUP85, XYLT1, HOXC8, ZNF843, PRRX2, MSH6, MSX1, EBF4, DOCK4, CCDC68, HRH1, HMMR, ST6GALNAC5, ATOH8, MAPRE2, SEMA6A, TNS4, TMEM221, PRR16, CMSS1, GRIK1, ARHGEF25, SSC5D, SLC27A6, BTN2A2, RARG, TMEM151B, ENPP1, CDHR1, SNCAIP, SMOC1, PDZRN4, CHRNA5, MYO19, RASL10B, DIO2, ISLR, RGS3, C1QTNF5, HPN, LRRC43, CDKN3, ACHE, CALML5, COL14A1, AMER2, NELL2, CDCA5, PDZD4, CENPQ, MEF2C, SERPINB5, SLC2A13, RAP1GAP, PCDH7, UBR7, SLC7A3, HAUS4, LRFN1, PNMA6A, STAG1, SCG5, BDNF, GREM1, HACD3, MEOX2, PROM1, HDGFL1, NLRP1, SIX2, CCDC152, PHF21B, UBE2T, FOXM1, ZNF471, TMEM98, PCDH15, SCUBE1, GNG2, TSPYL5, MPP2, SLITRK2, IL33R, TMEM59L, DLX5, NUDT21, ANGPTL2, AGTR2, ARHGEF6, GAS2, MISO1, ENHO, LSM2, GRIK5, NOVA1, GLIS1, F7, RFLNA, SCN7A, DHRS13, ZXDA, CPA4, H4C3, SLC43A3, NUP155, P2RY1, PTPRZ1, GABRQ, ADAMTS20, KCNA1, H2AX, GPC3, TIMELESS, ADAMTSL2, ASTN1, CENPE, SLC12A5, CACNA2D2, NALCN, RNF128, TUBB4A, SUSD4, SPC25, IL12RB2, BMERB1, ABCB4, LGALS1, SCARA3, CHODL, SATB2, ZNF726, TPST1, CSTA, BRSK1, EPGN, SEMA3A, FGF2, PTHLH, DONSON, GALNT5, FGF13, CAPN6, SHANK1, DPT, TUSC1, UGT1A7, TBX5, SLC35G2, CXCL14, LDLRAD4, TNFRSF19, UNC13C, CKS2, NMU, KCNMB2, DNM3, CDH11, PARP1, MGP, COL6A2, BMP4, IL1RAPL1, MFRP, CDH2, COL7A1, LRR1, PLEKHH2, FAM43A, DHTKD1, SCRG1, COLGALT2, PLP1, TUBA1A, KLK11, TRHDE, REEP2, FKBP7, CABLES1, MASTL, CST6, GDF10, SEPHS1, EMILIN1, MEGF9, USP37, SSRP1, EN1, BIRC5, PRSS12, DKK2, PA2G4, SORCS2, ORC1, ZWINT, NKAIN4, STMN3, NLGN4X, AUNIP, SIM2, COL11A1, CERS3, CYTL1, TNFSF18, CDC25C, PRELP, CNTRL, NDC80, SGO1, TBC1D31, FBXO5, TAFA5, SORCS3, MCMBP, EGFL7, SLC16A9, S1PR3, GFPT2, KRT78, TMPRSS11F, KRT16, NOX4, IRX5, ADORA1, PADI1, CNRIP1, DKKL1, HOXA5, TNFSF11, KHDRBS2, CDC45, GRAMD1B, NCAPG, ATAD2, DTYMK, LSAMP, RAB3A, C4orf46, KRTDAP, CMKLR1, NREP, PIGW, KCNT2, KCNAB2, TUBA4A, DUSP15, PCDH8, CTSZ, SFRP2, SCAMP5, CPXM1, FHAD1, NDC1, GINS4, MYL11, LRRN1, SLC22A3, SERPINB13, HOXC6, MDC1, UGT1A8, BLMH, VASH1, HTR1B, PRSS35, NCAPD3, ZFHX3, SLITRK6, FLRT2, BAALC, NELL1, METTL24, CRISPLD1, ZFP1, CERKL, SNORC, RASSF9, SRSF3, MAPK10, GPR176, RANBP1, NIPAL4, MCM8, SBSN, ANLN, KNSTRN, OLFM2, VCAN
Column: 41467_2024_49400_MOESM4_ESM.xlsx-Day_50_Gibbin_dependentGenes-Day_50_Gibbin_dependent

Genes (513): MNS1, SGO2, ANLN, SASS6, PCSK9, UTP20, CDC7, NUP54, CCNB2, WDR4, FANCB, PARPBP, FIRRM, SGO1, CHTF18, AUNIP, SERTAD4, MYO19, HAUS1, DLGAP5, MYBL1, TOP2A, MTBP, KIF11, DDX46, TIFA, RTN4IP1, HOXA7, CCNE2, PRC1, DYNC2I2, MCMBP, PM20D2, MCM8, SUV39H2, TCF19, CEP57, CEP55, NUCKS1, FANCD2, SAC3D1, RBMX, EXOSC8, HACD3, RBBP4, CDC45, EEF1AKMT2, BLMH, CENPQ, BCAT1, DIS3L, CHEK1, EPCAM, MRTO4, TROAP, BUB1B, CEP128, HNRNPH3, FBL, EXO1, CHPT1, LIN54, CCDC15, FANCE, CEP78, PARP2, KIF20A, NQO1, SKA3, PCNA, FST, CCNB1, TOPBP1, FLVCR1, SHCBP1, PLK4, TBC1D31, DSN1, MELK, HMMR, SAXO6, FKBP5, ANP32E, RFC4, RPP30, STMN3, PCLAF, CKLF, POLD3, METTL21A, PSMG3, NCAPG, ZGRF1, BUB1, MSH6, EXOSC2, KIF18B, CENPK, WDR76, ZNF367, BARD1, FAM111B, RAD54L, ESPL1, MIS18A, ISL1, AURKB, C4orf46, VRK1, SSX2IP, SPDL1, BUD13, PTTG1, PSIP1, NOM1, SEPHS1, EID3, NCAPG2, NCAPH, GPSM2, MAGOHB, NIBAN1, ELAVL2, PAXIP1, BRCA1, SMC2, H2AX, DTL, DCK, CENPO, DTYMK, PRPS2, DDIAS, MCM5, TRIM59, NQO2, ALMS1, PRTFDC1, MDC1, E2F8, POC1A, SLC2A3, MEST, TOE1, ACAT2, KLHL13, CIBAR1, KLHL15, DONSON, CHRNA5, NR2C2AP, RBL1, SKA2, SENP1, PRMT6, EID2B, PHF19, NUP62, MTFP1, RAD51, SLF1, ALYREF, AGPAT5, PTPN2, NUDT21, CIT, NCAPD2, DDX11, SAP30, KIF15, DDB2, PDS5B, PHGDH, BLM, PIF1, SCLT1, TNNI2, NEK2, RADX, NSD2, MCM3, SHISA6, TIMELESS, MED30, HAUS7, LSM6, EVA1C, BRCA2, PGBD1, MND1, MAGOH, HAUS4, CHCHD4, DNA2, RFC2, GMNN, YEATS4, TTK, CDK1, RFC3, RNF138, ZNF511, LMNB1, DKC1, ASTE1, DOCK10, BIRC5, GTSE1, SLBP, RAD51C, PFAS, TAF1A, GUSB, NDC80, CKS2, GINS3, CLSPN, CASP8AP2, NUDT1, KNTC1, COQ2, SLC36A4, ATAD5, FAR2, SPC24, KIF23, GMPS, CDCA8, SF3A3, SMC5, DEK, HELLS, TPX2, MRPL11, TMPO, SSRP1, LSM5, MCUB, FEN1, SNRNP40, NEIL3, CTDSPL2, LMNB2, PIMREG, CDC25B, MIX23, GEN1, RPA2, LY6D, SCN4B, SPAG5, ZBED8, NUP37, CENPA, BCL2L12, NASP, STAG1, CPAP, GEMIN2, WEE1, BRIP1, KIF20B, CDC20, PSMC3IP, KNL1, BAG2, NUP160, NEURL1B, ZWINT, CCNF, FKBP11, RRM2, TEX30, GINS4, TXNDC16, PDSS1, FANCI, CENPH, HYLS1, REXO5, CTNNAL1, ERVMER34-1, GPR63, NDC1, CENPE, HJURP, POLQ, H2AZ1, ZBTB8A, NUP62CL, H2AZ2, CDC25C, TTF2, TAF5, RRM1, SLC68A1, TIMM10, OXCT1, PPT1, SNRPD1, CHAF1B, STIL, KNSTRN, NUP107, CENPV, CENPN, MKI67, CEP152, MIS12, PRPF38A, THOC6, ITGB3BP, NFYB, PBK, ANP32B, NXT1, TMEM97, PAGR1, KIF4A, CCNA2, DSCC1, RMI1, SCARA3, HAT1, RNASEH2A, NUP155, CDK4, DPYSL2, LIN9, CENPW, C18orf54, LRP8, ORC6, AURKA, UBE2T, LSM2, SKA1, TIPIN, MLH1, DBF4, NUP85, SMC4, HDHD5, EBP, HIP1, HNRNPDL, CDCA7L, CDC6, USP37, KRTCAP3, NEMP1, EXOSC9, SLC25A40, MCM10, ABHD10, G2E3, TACC3, POLE2, DEPDC1, HMGB2, ATAD2, TRAIP, UBE2C, SAPCD2, CDKN3, MCM4, RPA3, NCAPD3, RAD51AP1, HNRNPD, MCM6, MCM2, TMEM38B, TYMS, LRRC58, ERCC6L, STAMBPL1, LRR1, KCNS3, CENPX, INCENP, DUT, TMEM106C, FANCG, GAS2L3, MPHOSPH9, NMU, CKAP2L, TICRR, TRIP13, ECT2, CENPM, DHRS13, FIGNL1, CCP110, SFXN1, ZFP1, CENPL, BRIX1, LRRCC1, CENPU, PSRC1, DHTKD1, PAK1IP1, PARP1, TEAD4, KIF14, DCLRE1B, CDC25A, CCDC34, WDHD1, KIF18A, DDX39A, MTFR2, MICB, RAD54B, UBR7, RCC1, PA2G4, NPHP1, CDT1, MCM7, TUBGCP3, KIF22, TK1, UNG, ASPM, MASTL, C5orf34, RMI2, HNRNPC, RBBP7, GINS2, DEPDC1B, ORC1, EZH2, NUF2, RACGAP1, SLC43A3, FBXO5, GINS1, CDKN2C, PHF5A, POLA1, STEAP1, KIFC1, CCDC138, USP1, TMEM201, CNTRL, MBOAT1, RANBP1, HASPIN, FOXM1, HMGB1, CDCA2, GPX8, BORA, ZSCAN5A, CENPF, SACK1D, ZWILCH, DNMT3B, ATP23, POGLUT2, ARHGAP19, RFC5, HAUS8, SPC25, H4C3, OIP5, SMC3, ESCO2, CDCA7, TIPE1, TFAM, DNMT1, SRSF3, THAP11, NUSAP1, LBR, KIF2C, CIP2A, ARHGAP11A, WLS, RPL39L, LIG1, DNAJC9, CHAF1A, CACYBP, ARL6IP6, METTL1, MYBL2, CDCA5, CENPS, MAD2L1, MSH2, TRA2B, PRIM1, E2F7, CDCA3, C16orf95, CMSS1, RHNO1, MIS18BP1, STMN1, PSMG1, SIVA1, CGAS, ASF1B, PIGW, LYAR, MTHFD1
Column: 41467_2024_49400_MOESM4_ESM.xlsx-Holoclone_genes-Holoclone_signature

Genes (25): ADAMTS9, ADAMTS20, LRMDA, SLC24A5, MITF, MREG, CITED1, TYRP1, MEF2C, ENPP1, RAB27A, SOX10, EDN3, BCL2, KIT, OR51E2, USP13, GNA11, OCA2, HPS4, EDNRB, BLOC1S6, ZEB2, GLI3, KITLG
Column: 41467_2024_49400_MOESM4_ESM.xlsx-GOBP_MELANOCYTE_DIFFERENTIATION-GOBP_MELANOCYTE_DIFFERENTIATION

Paper: PMC11239819
